Source: Rummagene, which extracts columns of genes from supplementary tables. Genes are given as human symbols even where the study used another organism, and not in the table's order.

Genes (124): ATF5, FTH1, NFKBIA, SLCO2B1, SLAMF8, HMOX1, RSAD2, TMCC3, MX2, ISG20, BATF2, LAMP3, LILRB2, C3AR1, IFIH1, TDO2, IL10RA, ZFP36L1, IFIT3, RND3, ACSL1, CSRNP1, PLSCR1, LILRA6, SHFL, IL4I1, MT2A, FGD2, AIM2, ETV7, FGL2, CD274, LACC1, TMEM106A, IFIT1, NRP1, NCOA7, SAMD9, CYBB, NFKBIZ, CHST2, EBI3, OAS1, CXCL8, CCL2, TNFAIP3, HELZ2, DTX4, PDGFRL, ARHGAP31, CLEC7A, LGALS3BP, IFI30, GBP1, ZC3H12A, EPSTI1, ANGPTL6, NCF1, GBP4, GBP5, GPR84, NFKB2, UBE2L6, SOD2, CMPK2, SIGLEC1, IFITM1, APOL3, IL15RA, MMP9, STAT2, IGFBP3, GMPR, JUP, IFI27, PTAFR, IL1B, CXCL10, NFE2, IL7R, HERC6, OAS3, IL1RN, RIGI, HAVCR2, TBC1D17, BIRC3, APOL6, SAMSN1, LPXN, IFI6, LILRB1, HERC5, MPEG1, HESX1, IFI44, DHX58, CCL3, DMXL2, IFI16, EPHB2, IFI44L, SAT1, RGL1, TRIM22, ADGRE1, DUSP6, HRH1, MAFB, IFIT5, PAX5, SLAMF7, PLA2G7, CCL8, IFIT2, CXCL13, CXCL11, NFE2L3, OASL, AQP1, ICAM1, USP18, ADAMDEC1, MS4A3
Column: 41419_2017_122_MOESM1_ESM.doc-2-Gene_Name
Caption: UL37, UL44, UL50, UL56, UL82, UL84, UL95, UL105, UL112, UL117, UL123, US3, US31, and TR**S1**  SUPPLEMENTAL MATERIAL

Genes (92): HSPB7, GIPC3, IFIT2, IGFBP3, ONECUT2, OAS1, LIF, OAS2, KLHL6, CCL3L1, OAS3, CSPG4, RGS1, USP2, NES, IL1B, RIGI, TDO2, MYADM, TRAF1, SAMD9, OASL, EPSTI1, HERC5, SLC11A1, MX2, IL4I1, CCL4, IFIH1, CMPK2, LY6E, TRIM69, LRRC28, STAC2, RGS16, PARP9, MSR1, GM2A, TRIM22, BCL2A1, LPL, APOC1, STAT1, RGS2, LIPA, PHLDA3, EIF2AK2, CEMIP, IFIT1, USP18, RASSF4, HERC6, ISG15, SLC15A3, STAT2, PARP10, COL22A1, IRF7, NR4A3, HELZ2, IL1RN, MMP10, ATF3, SP100, PLSCR1, CSF1, TFPI2, PARP14, TRIM14, IFIT3, PIK3AP1, OCSTAMP, XAF1, ERGIC1, IFI44, MX1, IFIT5, IFI35, PML, DTX3L, FGR, CHIT1, SAMD9L, CCL3L3, NR1H3, GPC4, SIGLEC1, IFITM3, CD83, DUSP1, CCL20, RSAD2
Column: 41419_2017_122_MOESM1_ESM.doc-3-Gene_Name
Caption: UL37, UL44, UL50, UL56, UL82, UL84, UL95, UL105, UL112, UL117, UL123, US3, US31, and TR**S1**  SUPPLEMENTAL MATERIAL

Genes (5): RB1, TNF, CXCL8, ICAM1, CCL2
Column: 41419_2017_122_MOESM1_ESM.doc-6-Gene_Name
Caption: UL37, UL44, UL50, UL56, UL82, UL84, UL95, UL105, UL112, UL117, UL123, US3, US31, and TR**S1**  SUPPLEMENTAL MATERIAL

Genes (47): IL12B, CCL5, APOL6, SLC31A2, CCL19, PSME2, IRF7, INHBA, SLC7A5, TNF, CXCL9, CXCL11, AK3, BIRC3, HESX1, PSMB9, ATF3, CXCL10, PFKFB3, SLC2A6, OAS2, PFKP, PTX3, CCL15, IL2RA, IL7R, BCL2A1, SPHK1, IRF1, APOL1, PSMA2, APOL2, IL6, CCR7, CCL20, EDN1, IL15, APOL3, IL15RA, FAS, PLA1A, OASL, PDGFA, HSD11B1, CHI3L2, GADD45G, IGFBP4
Column: 41419_2017_122_MOESM1_ESM.doc-7-Gene_Title
Caption: UL37, UL44, UL50, UL56, UL82, UL84, UL95, UL105, UL112, UL117, UL123, US3, US31, and TR**S1**  SUPPLEMENTAL MATERIAL

Genes (36): MS4A6A, TGFBI, TGFBR2, TPST2, LTA4H, HRH1, CCL18, ALOX15, HNMT, CTSC, SELENOP, SLC4A7, ADK, HS3ST2, CHN2, LIPA, FN1, MSR1, P2RY14, MAF, MRC1, HS3ST1, IGF1, HEXB, CCL23, TLR5, CERK, CCL13, CD36, CXCR4, GAS7, EGR2, FGL2, MS4A4A, CA2, SLC38A6
Column: 41419_2017_122_MOESM1_ESM.doc-8-Gene_Title
Caption: UL37, UL44, UL50, UL56, UL82, UL84, UL95, UL105, UL112, UL117, UL123, US3, US31, and TR**S1**  SUPPLEMENTAL MATERIAL

Genes (44): OASL, PSMA2, SLC7A5, SPHK1, INHBA, CHI3L2, PLA1A, CCL5, CXCL10, AK3, PTX3, PFKFB3, IL12B, EDN1, SLC2A6, FAS, TNF, APOL6, IRF7, IRF1, SLC31A2, CXCL9, GADD45G, CCR7, IL15, CXCL11, CCL20, PDGFA, HSD11B1L, APOL3, BCL2A1, PSMB9, IL15RA, HESX1, PSME2, OAS2, ATF3, IL2RA, PFKP, APOL2, IGFBP4, APOL1, IL7R, BIRC3
Column: 41419_2017_122_MOESM1_ESM.doc-9-Gene_Title
Caption: UL37, UL44, UL50, UL56, UL82, UL84, UL95, UL105, UL112, UL117, UL123, US3, US31, and TR**S1**  SUPPLEMENTAL MATERIAL

Genes (33): TPST2, HS3ST1, SLC4A7, CTSC, HEXB, LIPA, HNMT, IGF1, CXCR4, CA2, ALOX15, GAS7, HS3ST2, TGFBI, FGL2, TGFBR2, CCL18, ADK, SELENOP, CERK, TLR5, MS4A4A, CD36, EGR2, MSR1, MS4A6A, LTA4H, CCL23, SLC38A6, FN1, MAF, CHN2, HRH1
Column: 41419_2017_122_MOESM1_ESM.doc-10-Gene_Title
Caption: UL37, UL44, UL50, UL56, UL82, UL84, UL95, UL105, UL112, UL117, UL123, US3, US31, and TR**S1**  SUPPLEMENTAL MATERIAL

Genes (138): CIMIP4, HGS, MAGEA8, TIMP1, FMO5, TXLNB, HNRNPU, RBM47, HSPA2, CRYZ, AP1B1, AKR1C1, PYCR2, RUVBL1, L3HYPDH, ADH1B, SSBP4, EHHADH, RNH1, NEU4, CRYL1, CTDP1, TCP1, ALOXE3, MASP1, TGM1, ASS1, MARCKSL1, PRRC2B, KDM1A, C1QTNF5, C1orf94, EEF1A2, WDR54, PGK1, USP7, CPNE4, ACOX1, IDH1, HACE1, DAZ2, SDCBP, ACBD6, PRDX2, HSP90B1, MAGEA9, MTERF4, XDH, SH3BGR, VAT1L, USP4, SASS6, DCTD, NAMPT, PDE1B, PSMA3, CCDC117, ALDOC, RUVBL2, ADAT3, PLEKHM2, ALDH4A1, HSPA6, PLA2G6, CYRIB, VCF2, DOK1, VASP, ME3, EEF1G, LGALS9, ACOT7, TKFC, GDPGP1, GLUL, CAMKK2, HTRA4, MAGEC2, FAM131B, SRRT, PGD, THYN1, APPL2, KCNAB2, ZNF696, ESM1, HK1, SEC13, ACSBG1, GAGE4, GSTA3, VWA5A, RFX4, YEATS4, PSMC3, PTGR2, KRTAP19-3, GPD1L, HNRNPD, MYCL, RBMS1, SSBP1, ASAP2, HLCS, VWA8, DLG4, MRFAP1L1, PHGDH, PPIA, MTHFD1, NFKB2, SMARCC1, PDE9A, NUDT14, DECR2, ZNF783, OGDH, KRTAP20-1, MCCC1, OVOL2, TBX10, SHCBP1, EXOC1, SF3B4, LDOC1, AMOTL2, SDS, PKLR, GAPDH, N4BP1, CUTA, MAGI1, CZIB, GPD1, LSM5, NUP62CL, EPS8L1, GTF2I
Column: 41419_2017_122_MOESM1_ESM.doc-11-Protein_Name
Caption: UL37, UL44, UL50, UL56, UL82, UL84, UL95, UL105, UL112, UL117, UL123, US3, US31, and TR**S1**  SUPPLEMENTAL MATERIAL

Paper: PMC5833803
